Paper: PMC6153970
Source: Rummagene, which extracts columns of genes from supplementary tables. Genes are given as human symbols even where the study used another organism, and not in the table's order.

Column: Data_Sheet_1.DOCX-0-Gene
Caption: respectively. Corresponding IC50 values for EF24 were 415.7 μM and 127.0 μM, respectively (Figure **S1**)  Click here for additional data file
Genes (19): PSMD7, PSMC3, PSMD1, PSMC1, PSMD4, PSMD13, PSMD6, PSMC4, PSMD2, PSMC2, PSMC6, PSMD11, PSMD12, PSMD10, PSMD8, PSMC5, PSMD9, PSMD3, PSMD5
